Gene lists read by software from the paper's tables and supplementary files (Rummagene). Names were converted to human gene symbols, whatever the organism studied; row order is not kept.

Genes (15): SENP1, CRHR1, PRKACG, SRD5A2, ARL17B, ACSF3, DPH1, PHF2, CHLSN, TMED10, MAPT, ARHGAP27, PKD1L2, FASN, HROB
Column: fgene-11-00060.nxml--SNP_Overlapped_Gene
Caption: which eight genes have been associated with bone-related phenotype in previous GWAS studies ( **Table 3**)  Gene annotation of causal mQTLsMIR4418SRD5A2DGKQSLC26A1XXbac-BPG154L12.4C7orf50RP11-700P18.1RP11-513O17.2PRKACGPHF2RP11-313J2.1SENP1TMED10PKD1L2ACSF3DPH1C17orf53ARHGAP27CRHR1MAPTARL17BRP11-995C19.2FASNLINC00334FLJ27365

Genes (17): ARL17B, HROB, CRHR1, TMED10, PHF2, SENP1, PRKACG, PKD1L2, FASN, DPH1, CHLSN, SRD5A2, SLC26A1, DGKQ, ARHGAP27, ACSF3, MAPT
Column: fgene-11-00060.nxml--Causal_mQTLs_1

Paper: PMC7059767
